Source: Rummagene, which extracts columns of genes from supplementary tables. Genes are given as human symbols even where the study used another organism, and not in the table's order.

Genes (9): E2F1 FOXD3 HINFP INSM1 MAX NFIL3 NFKB1 PAX5 SOX17
Column: v1.xml-Table_2-Transcriptionfactor

Paper: PMC5121035
